Paper: PMC5628847
Gene lists read by software from the paper's tables and supplementary files (Rummagene). Names were converted to human gene symbols, whatever the organism studied; row order is not kept.

Column: pone.0185627.s012.xlsx-Sheet1-Gene
Caption: identified 95 genes differentially regulated at an EdgeR cut-off of 0.3 (Fig 3A and **S6 Table**)  Differentially expressed genes in HDAC CRISPR lines.(XLSX)  Click here for additional data file
Genes (76): AP1G2, APOM, ATP2A1, BASP1, BOP1, BTG3, C22orf15, CABP7, CCDC152, CCT5, CDKN2C, CFAP126, CIRBP, COL18A1, COL4A2, COL6A1, COL6A2, CP, CYBA, DGAT1, DIMT1, EEF1A2, EMILIN1, EVA1B, FANCA, FANCI, FOXD2, FOXH1, GARIN5A, GOLPH3, GPT, HLA-C, HMGB1, HSD17B1, HYI, IL3RA, INO80E, LDLRAD2, LMNTD2, MCM3AP, MLF2, MMEL1, MMP19, MORF4L2, MRAP, MTX1, NEFM, NSUN2, PAXIP1, PCGF3, PHKG2, PKDREJ, PLIN4, POLG, POU3F3, PPP1R16A, PRICKLE3, PRRC2B, RAB40A, RECQL4, RIOX2, RPL37, SCRIB, SFT2D3, SLC15A3, SLC24A5, SLC39A4, SLC49A3, SNX22, SRPK3, TFDP1, TP53BP1, TSR1, TSTD2, ZC3H13, ZNF517

Column: pone.0185627.s010.docx-0-Gene
Caption: ΔCT method. Student’s t-test was performed to assess statistical significance. Primers are listed in **S4 Table**  qPCR assay primers.(DOCX)  Click here for additional data file
Genes (16): BASP1, CCT5, CDKN2C, COL6A1, COL6A2, GAPDH, HDAC1, HDAC2, HDAC3, LMNTD2, NEFM, PPP1R16A, RECQL4, RPS6, SNX22, TP53BP1

Column: pone.0185627.s014.docx-0-Gene
Caption: some way activated in an HDAC2-dependent manner are bona fide direct targets of HDAC2 (**S8 Table**)  ENCODE HDAC2 ChIP-seq peaks in Tier 1 cell lines present at validated HDAC2 targets.(DOCX)  Click here for additional data file
Genes (12): BASP1, CCT5, CDKN2C, COL6A1, COL6A2, LMNTD2, NEFM, PPP1R16A, RECQL4, RPS6, SNX22, TP53BP1

Column: pone.0185627.s011.docx-0-Gene
Caption: ChIP sample. ChIP-qPCR primers were designed using Primer3 web tool and are listed in **S5 Table**  ChIP-qPCR assay primers.(DOCX)  Click here for additional data file
Genes (13): BASP1, CCT5, CDKN2C, COL6A1, HDAC1, HDAC2, HDAC3, LMNTD2, PPP1R16A, RECQL4, RPS6, SNX22, TP53BP1
